Source: Rummagene, which extracts columns of genes from supplementary tables. Genes are given as human symbols even where the study used another organism, and not in the table's order.

Genes (7): MAP1LC3A ULK1 ATG10 MAP1LC3B GABARAP RB1CC1 ATG3
Column: ijms-18-01496.nxml--Candidate_Marker
Caption: serve as therapeutic targets [17,19]. Following the definitions above, all the markers reviewed here (**Table 1**)  Prognostic values of autophagy-related proteins in cancersPoorLC3BLC3AGABARAPp62ULK1Beclin1ATG3ATG10FIP200Autophagy “signature”: ULK1, Beclin 1, ATG3, and ATG10Autophagy “signature”: LC3B, ATG5, Beclin 1, Ambra1 and Bif-1

Paper: PMC5535986
